Paper: PMC10337180 (part 2 of 2)
Gene lists read by software from the paper's tables and supplementary files (Rummagene). Names were converted to human gene symbols, whatever the organism studied; row order is not kept.

Column: 13195_2023_1242_MOESM2_ESM.pdf-2660-Unnamed_0
Genes (10): DAB2, DMTN, FGF23, GREM1, HOOK3, OPTN, RDH11, STAU1, UBB, VARS1

Column: 13195_2023_1242_MOESM2_ESM.pdf-2662-Unnamed_1
Genes (5): ANO6, CLU, DAB2, EPB41, FBXO7

Column: 13195_2023_1242_MOESM2_ESM.pdf-2667-Unnamed_1
Genes (9): ADA, AP2A1, GPX1, PNPLA2, RUNDC3A, SLC14A1, SLC25A45, SLC43A1, TPM1

Column: 13195_2023_1242_MOESM2_ESM.pdf-2668-Unnamed_0
Genes (10): ABCC4, ADA, DAB2, EIF2AK1, HAGH, MED25, SESN3, SIN3A, TMEM86B, YWHAH

Column: 13195_2023_1242_MOESM2_ESM.pdf-2669-Unnamed_0
Genes (7): CRAT, DOCK7, LMNA, MGLL, SNCA, TMOD1, YBX3

Column: 13195_2023_1242_MOESM2_ESM.pdf-2671-Unnamed_0
Genes (7): BAG6, CLU, PINK1, SLC43A1, SLC48A1, SOX6, YOD1

Column: 13195_2023_1242_MOESM2_ESM.pdf-2675-Unnamed_0
Genes (10): AMFR, BRD4, DMTN, FGF23, GATA1, GPX1, PNPLA2, POLL, SIN3A, SLC38A5

Column: 13195_2023_1242_MOESM2_ESM.pdf-2677-Unnamed_0
Genes (8): CDC27, CRAT, GATA1, KRT1, MAP2K2, PF4, SLC43A1, TRAK2

Column: 13195_2023_1242_MOESM2_ESM.pdf-2678-Unnamed_0
Genes (5): DAB2, GREM1, SLC1A5, SNAP25, TERF2

Column: 13195_2023_1242_MOESM2_ESM.pdf-2683-Unnamed_1
Genes (7): ABCC4, ANKRD9, HAGH, JAM3, PCGF5, POLL, TRPC3

Column: 13195_2023_1242_MOESM2_ESM.pdf-2684-Unnamed_0
Genes (10): ADA, CARM1, FGF23, GUK1, PYGB, SHARPIN, SNCA, ST3GAL1, TPM1, WNK1

Column: 13195_2023_1242_MOESM2_ESM.pdf-2685-Unnamed_1
Genes (8): GUCY1A1, INPP5K, KANSL3, MARCHF2, PF4, PINK1, PPM1A, WDR45

Column: 13195_2023_1242_MOESM2_ESM.pdf-2686-Unnamed_0
Genes (9): ADA, AMFR, DAB2, GUK1, KCNJ3, PIM1, RAB11B, SNAP25, WBP2

Column: 13195_2023_1242_MOESM2_ESM.pdf-2687-Unnamed_0
Genes (8): CDC27, CLU, CUL4A, DAB2, KAT2B, NEDD4L, SHLD1, SNAP25

Column: 13195_2023_1242_MOESM2_ESM.pdf-2691-Unnamed_0
Genes (11): AP2A1, B4GALT3, CRAT, DAB2, FOXO3, GFUS, GSPT1, ITGB3, KAT2B, NINJ2, WNK1

Column: 13195_2023_1242_MOESM2_ESM.pdf-2692-Unnamed_1
Genes (6): DAB2, GPX1, JAM3, LMNA, TFAP4, WDR45

Column: 13195_2023_1242_MOESM2_ESM.pdf-2694-Unnamed_0
Genes (10): BSG, CDKN1A, DMTN, MAP2K3, MARCHF2, SLC1A5, SNCA, ST3GAL1, VLDLR, WNK1

Column: 13195_2023_1242_MOESM2_ESM.pdf-2695-Unnamed_1
Genes (9): BSG, DAB2, GUCY1A1, MAP2K7, SLC4A1, SQSTM1, TFAP4, TUBB4B, YPEL3

Column: 13195_2023_1242_MOESM2_ESM.pdf-2697-Unnamed_0
Genes (6): ITGB3, MGLL, PAQR8, PLD3, PPP2R5B, SCN1B

Column: 13195_2023_1242_MOESM2_ESM.pdf-2698-Unnamed_0
Genes (8): AMFR, JAM3, LGALS3, MED25, PLD3, PPM1A, SLC4A1, SNCA

Column: 13195_2023_1242_MOESM2_ESM.pdf-2702-Unnamed_0
Genes (6): ADA, AMFR, DOCK7, FOXP2, HAGH, TRAK2

Column: 13195_2023_1242_MOESM2_ESM.pdf-2704-Unnamed_0
Genes (10): ADA, AMFR, CLU, GATA1, GREM1, ITGB3, MYBBP1A, PF4, QPRT, ST3GAL1

Column: 13195_2023_1242_MOESM2_ESM.pdf-2705-Unnamed_1
Genes (9): BCL2L1, CDC27, DAB2, GREM1, NFIA, PIM1, RNF40, SLC2A1, SNCA

Column: 13195_2023_1242_MOESM2_ESM.pdf-2709-Unnamed_0
Genes (7): ADA, ERAL1, JAM3, NFE2, PYGB, RGS10, ST8SIA1

Column: 13195_2023_1242_MOESM2_ESM.pdf-2710-Unnamed_0
Genes (11): ABCC4, ANKRD9, BRD4, INPP5K, LGALS3, NOMO1, RDH11, SNCA, SOX6, TXNRD2, YBX3

Column: 13195_2023_1242_MOESM2_ESM.pdf-2711-Unnamed_0
Genes (7): DR1, GREM1, INPP5K, MARCHF2, PIM1, SHLD1, WASHC2C

Column: 13195_2023_1242_MOESM2_ESM.pdf-2715-Unnamed_0
Genes (9): ADA, ALAD, DAB2, EIF2AK1, FGF23, HK1, INPP5K, TAL1, TERF2

Column: 13195_2023_1242_MOESM2_ESM.pdf-2716-Unnamed_0
Genes (11): ANO6, CAVIN2, CTTN, ENTPD5, FOXO3, GATA1, GREM1, KANSL3, TMEM86B, WDR13, YBX3

Column: 13195_2023_1242_MOESM2_ESM.pdf-2717-Unnamed_0
Genes (9): ABCC4, ADA, CLU, FOXO3, PINK1, STAU1, STMP1, TRIM58, WNK1

Column: 13195_2023_1242_MOESM2_ESM.pdf-2721-Unnamed_1
Genes (12): ADA, CTSB, DENND1A, GATA1, GGTA1, INPP5K, NFE2, PSME4, SNAP25, STK11, TERF2, VARS1

Column: 13195_2023_1242_MOESM2_ESM.pdf-2722-Unnamed_1
Genes (8): BCL2L1, GREM1, LGALS3, MAP2K3, RAB11B, SLC4A1, VCL, WDTC1

Column: 13195_2023_1242_MOESM2_ESM.pdf-2728-Unnamed_1
Genes (8): FKBP8, GNA12, GREM1, INPP5K, PINK1, SLC25A37, SNCA, UBB

Column: 13195_2023_1242_MOESM2_ESM.pdf-2729-Unnamed_0
Genes (11): ADIPOR1, DAB2, FLNA, FOXO4, PSME4, SLC4A1, SNCA, SNX3, STK11, STMP1, TERF2

Column: 13195_2023_1242_MOESM2_ESM.pdf-2730-Unnamed_0
Genes (8): BAG6, EIF2AK1, FOXO3, GUCY1A1, PIM1, PINK1, SCN1B, SNAP25

Column: 13195_2023_1242_MOESM2_ESM.pdf-2733-Unnamed_1
Genes (6): B4GALT3, BLVRB, CDKL1, GAS2L1, ITGB3, MYL4

Column: 13195_2023_1242_MOESM2_ESM.pdf-2734-Unnamed_1
Genes (10): GNA12, KDM5C, PNPLA2, RDH11, SLC1A5, STAU1, TBC1D22B, TENT5C, XPO7, ZDHHC2

Column: 13195_2023_1242_MOESM2_ESM.pdf-2736-Unnamed_1
Genes (10): BAG6, CLU, DAB2, FOXO3, GREM1, MARCHF2, SNCA, TESC, UBB, YWHAH

Column: 13195_2023_1242_MOESM2_ESM.pdf-2737-Unnamed_1
Genes (11): CLU, KAT2B, LGALS3, MAP2K2, PINK1, PNPLA2, PRDX6, RIOK3, SNCA, SOX6, STMP1

Column: 13195_2023_1242_MOESM2_ESM.pdf-2741-Unnamed_1
Genes (7): ADA, CLIC4, CLU, FOXP2, MMD, TNIP1, ZDHHC2

Column: 13195_2023_1242_MOESM2_ESM.pdf-2742-Unnamed_0
Genes (10): KRT1, MAP2K7, MED25, MYLK, NSUN3, PF4, PPP2R5B, RIOK3, SLC7A5, YBX3

Column: 13195_2023_1242_MOESM2_ESM.pdf-2747-Unnamed_0
Genes (8): ADA, BCL2L1, CTTN, PINK1, SLC7A5, SNCA, TOLLIP, WNK1

Column: 13195_2023_1242_MOESM2_ESM.pdf-2748-Unnamed_0
Genes (10): GPX1, GTPBP1, GUCY1A1, HK1, LGALS3, LMNA, MAP2K2, MBNL3, NFIA, SCN1B

Column: 13195_2023_1242_MOESM2_ESM.pdf-2749-Unnamed_1
Genes (7): ADIPOR1, CLU, GREM1, KRT1, MAP2K2, PINK1, SLC43A1

Column: 13195_2023_1242_MOESM2_ESM.pdf-2752-Unnamed_1
Genes (9): ADA, AMFR, ANO6, MYL4, NSUN3, QPRT, SCN1B, SIN3A, TERF2

Column: 13195_2023_1242_MOESM2_ESM.pdf-2753-Unnamed_1
Genes (9): GPX1, GREM1, JAM3, LGALS3, NOMO1, PF4, PNPLA2, SNAP25, TXNRD2

Column: 13195_2023_1242_MOESM2_ESM.pdf-2754-Unnamed_1
Genes (7): ADA, BAG6, LIMS1, PINK1, TFAP4, WNK1, YBX1

Column: 13195_2023_1242_MOESM2_ESM.pdf-2759-Unnamed_1
Genes (12): ABCC4, ADIPOR1, CTSB, INPP5K, KANSL3, KRT1, PIM1, PINK1, RAB11B, SIN3A, SNCA, YOD1

Column: 13195_2023_1242_MOESM2_ESM.pdf-2762-Unnamed_0
Genes (10): ADA, ALDH5A1, CDC34, DDB1, HPS1, PHOSPHO1, QPRT, RNF40, SMOX, SNCA

Column: 13195_2023_1242_MOESM2_ESM.pdf-2763-Unnamed_1
Genes (9): DAB2, DMTN, FIS1, GATA1, KDM5C, NSUN3, PINK1, PNPLA2, YBX3

Column: 13195_2023_1242_MOESM2_ESM.pdf-2764-Unnamed_1
Genes (8): ADA, E2F2, EHD3, ITGB3, LARP1, NSUN3, PANX1, UBB

Column: 13195_2023_1242_MOESM2_ESM.pdf-2765-Unnamed_0
Genes (7): CDKN1A, DNAJB2, INPP5K, ODC1, PRDX6, RNASEH2A, YBX1

Column: 13195_2023_1242_MOESM2_ESM.pdf-2767-Unnamed_1
Genes (12): BCL2L1, CDKN1A, CLU, FLNA, GPX4, HPS1, KRT1, PIP4K2A, RGS10, RNF40, UCP2, YOD1

Column: 13195_2023_1242_MOESM2_ESM.pdf-2772-Unnamed_1
Genes (6): ADA, CDKN1A, GATA1, JUND, LARP1, MED25

Column: 13195_2023_1242_MOESM2_ESM.pdf-2776-Unnamed_1
Genes (10): ABCC4, ANO6, GPX1, HSPB1, INPP5K, PINK1, PPM1A, SIN3A, TPGS2, WBP2

Column: 13195_2023_1242_MOESM2_ESM.pdf-2782-Unnamed_0
Genes (8): GREM1, H3C10, ITGB3, KDM5C, PIP4K2A, PTGS1, QPRT, XRRA1

Column: 13195_2023_1242_MOESM2_ESM.pdf-2783-Unnamed_1
Genes (12): ALAD, FLNA, FOXO3, GATA1, GREM1, HOOK3, INPP5K, KLC3, PIM1, PRDX6, PTGS1, QPRT

Column: 13195_2023_1242_MOESM2_ESM.pdf-2789-Unnamed_1
Genes (10): ADA, ALAD, ANO6, DAB2, FOXO3, GFUS, INPP5K, LGALS3, SLC7A5, ZDHHC2

Column: 13195_2023_1242_MOESM2_ESM.pdf-2793-Unnamed_1
Genes (5): GATA1, LGALS3, PRDX6, RIOK3, UBAP1

Column: 13195_2023_1242_MOESM2_ESM.pdf-2794-Unnamed_1
Genes (8): ADA, ADIPOR1, ALAD, CUL4A, HOOK3, SHLD1, SIN3A, SNCA

Column: 13195_2023_1242_MOESM2_ESM.pdf-2797-Unnamed_1
Genes (10): DAB2, DMTN, FLNA, HK1, RNF10, SCN1B, SNCA, TERF2, WASHC2C, WNK1

Column: 13195_2023_1242_MOESM2_ESM.pdf-2798-Unnamed_0
Genes (8): ADA, BAG6, BNIP3L, CDKN1A, FLNA, GPX1, GUCY1A1, TAL1

Column: 13195_2023_1242_MOESM2_ESM.pdf-2802-Unnamed_1
Genes (5): BCL2L1, FLNA, FOXO3, ITGB3, MAP4

Column: 13195_2023_1242_MOESM2_ESM.pdf-2804-Unnamed_1
Genes (11): ABCC4, ADA, DAB2, LGALS3, LMNA, NSUN3, PPP2R5B, PRDX2, PRDX6, RPIA, TRPC3

Column: 13195_2023_1242_MOESM2_ESM.pdf-2805-Unnamed_0
Genes (5): EHD3, INPP5K, MAP2K7, WBP2, WNK1

Column: 13195_2023_1242_MOESM2_ESM.pdf-2811-Unnamed_0
Genes (7): GPX1, GUCY1A1, JAM3, RIOK3, SQSTM1, TTC21A, WBP2

Column: 13195_2023_1242_MOESM2_ESM.pdf-2813-Unnamed_0
Genes (5): FGF23, KANSL3, LMNA, RNASEH2A, UCP2

Column: 13195_2023_1242_MOESM2_ESM.pdf-2815-Unnamed_0
Genes (9): ADIPOR1, CA1, DMTN, EPB41, FKBP8, FLNA, PINK1, SNCA, UCP2

Column: 13195_2023_1242_MOESM2_ESM.pdf-2818-Unnamed_0
Genes (12): BRD4, CLU, DMTN, EPB41, ITGB3, LMNA, NSUN3, RNF10, SNCA, ST3GAL1, UBB, VARS1

Column: 13195_2023_1242_MOESM2_ESM.pdf-2821-Unnamed_0
Genes (12): ANO6, DR1, FGF23, FLNA, KCNJ3, MAP2K2, MED25, PNPLA2, SIN3A, SNCA, TERF2, YBX3

Column: 13195_2023_1242_MOESM2_ESM.pdf-2823-Unnamed_0
Genes (10): CUL4A, DAB2, FGF23, FLNA, FOXO4, MAP2K7, RCSD1, SLC2A1, TERF2, TPM1

Column: 13195_2023_1242_MOESM2_ESM.pdf-2825-Unnamed_0
Genes (9): ADA, CDC27, CLIC4, DAW1, INPP5K, MAP2K2, USF2, VARS1, YWHAH

Column: 13195_2023_1242_MOESM2_ESM.pdf-2827-Unnamed_0
Genes (8): AMFR, DYRK1B, GATA1, GPX1, RAB11B, RNF40, SLC7A5, VARS1

Column: 13195_2023_1242_MOESM2_ESM.pdf-2828-Unnamed_0
Genes (6): ADIPOR1, ANK1, FOXO3, INPP5K, SLC2A1, YBX3

Column: 13195_2023_1242_MOESM2_ESM.pdf-2829-Unnamed_0
Genes (7): ABCC4, BEX3, DAB2, FLNA, INPP5K, RBM38, YBX3

Column: 13195_2023_1242_MOESM2_ESM.pdf-2830-Unnamed_0
Genes (11): ABCC4, BNIP3L, CLU, FGF23, GREM1, HAGH, ITGB5, MAP2K2, PRDX2, RNF40, ZMAT2

Column: 13195_2023_1242_MOESM2_ESM.pdf-2833-Unnamed_0
Genes (6): ITGB3, KAT2B, NOMO1, PIP4K2A, SIN3A, SNCA

Column: 13195_2023_1242_MOESM2_ESM.pdf-2836-Unnamed_1
Genes (6): DYNLRB1, GREM1, KRT1, RNF10, TPM1, YOD1

Column: 13195_2023_1242_MOESM2_ESM.pdf-2838-Unnamed_1
Genes (9): BSG, CUL4A, DAB2, FOXO3, GPX1, H1-0, STK11, TRPC3, WDTC1

Column: 13195_2023_1242_MOESM2_ESM.pdf-2839-Unnamed_1
Genes (9): ADIPOR1, ANO6, BAG6, DAB2, DMTN, KRT1, PIM1, STK11, YBX3

Column: 13195_2023_1242_MOESM2_ESM.pdf-2841-Unnamed_0
Genes (8): ADA, CDC34, GATA1, HSPB1, MAP4, PINK1, UBB, UCP2

Column: 13195_2023_1242_MOESM2_ESM.pdf-2843-Unnamed_0
Genes (10): ANO6, FZR1, GREM1, ITGB3, KRT1, PIM1, RIOK3, SHLD1, TPM1, UBB

Column: 13195_2023_1242_MOESM2_ESM.pdf-2845-Unnamed_1
Genes (10): ANO6, FLNA, GATA1, KAT2B, KRT1, MAP2K2, MAP2K7, PRDX6, PTGS1, SHLD1

Column: 13195_2023_1242_MOESM2_ESM.pdf-2847-Unnamed_1
Genes (7): ALAD, ANO6, BAG6, DAB2, DMTN, SIN3A, VLDLR

Column: 13195_2023_1242_MOESM2_ESM.pdf-2850-Unnamed_1
Genes (9): CLU, FOXO3, GREM1, INPP5K, LGALS3, MAP4, SNCA, UBB, ZMAT2

Column: 13195_2023_1242_MOESM2_ESM.pdf-2851-Unnamed_1
Genes (8): CLU, FKBP8, MAP2K2, NEDD4L, RCSD1, RIOK3, SNAP25, TPM1

Column: 13195_2023_1242_MOESM2_ESM.pdf-2854-Unnamed_0
Genes (11): BRD4, DAB2, FLNA, GNA12, H1-0, INPP5K, MAP2K3, MYLK, PHOSPHO1, POLR1G, RIOK3

Column: 13195_2023_1242_MOESM2_ESM.pdf-2856-Unnamed_0
Genes (9): CYB5R3, DMTN, FOXO3, GATA1, GNA12, GREM1, PIM1, RIOK3, SNCA

Column: 13195_2023_1242_MOESM2_ESM.pdf-2858-Unnamed_1
Genes (7): ALAD, CDC27, DYRK1B, FLNA, FOXO3, GATA1, SIN3A

Column: 13195_2023_1242_MOESM2_ESM.pdf-2860-Unnamed_0
Genes (8): CDC27, E2F2, FOXO3, INPP5K, MAP2K7, RIOK3, SHLD1, TPM1

Column: 13195_2023_1242_MOESM2_ESM.pdf-2861-OOK3_SIN3A_UBB
Genes (7): CLU, DOCK7, EPB41, PNPLA2, RP1, TPM1, UBA52

Column: 13195_2023_1242_MOESM2_ESM.pdf-2865-Unnamed_0
Genes (10): CDC27, DYRK1B, EXOC6B, ITGB3, LGALS3, MAP4, MARCHF8, SCN1B, SNCA, WNK1

Column: 13195_2023_1242_MOESM2_ESM.pdf-2866-Unnamed_1
Genes (9): ADA, BAG6, CLU, H1-0, LGALS3, MICAL2, MPP1, VTI1B, WNK1

Column: 13195_2023_1242_MOESM2_ESM.pdf-2868-Unnamed_1
Genes (7): BAG6, CDC27, CTTN, DAB2, GATA1, GREM1, PIM1

Column: 13195_2023_1242_MOESM2_ESM.pdf-2869-Unnamed_1
Genes (8): ALAS2, ANO6, CLU, DMTN, SLC2A1, SNCA, ST8SIA1, YBX3

Column: 13195_2023_1242_MOESM2_ESM.pdf-2870-Unnamed_0
Genes (7): ADA, INPP5K, NEDD4L, PIM1, TESC, TRPC3, WNK1

Column: 13195_2023_1242_MOESM2_ESM.pdf-2871-Unnamed_0
Genes (9): CDC27, CLU, GNA12, GPX1, KRT1, MICAL2, PINK1, PIP4K2A, UCP2

Column: 13195_2023_1242_MOESM2_ESM.pdf-2872-Unnamed_1
Genes (9): ADA, DAB2, FLNA, GREM1, LARP1, LGALS3, MYBBP1A, PINK1, PIP4K2A

Column: 13195_2023_1242_MOESM2_ESM.pdf-2876-Unnamed_0
Genes (6): BAG6, CDC27, DAB2, NSUN3, PIM1, TUBB4B

Column: 13195_2023_1242_MOESM2_ESM.pdf-2878-Unnamed_0
Genes (8): GATAD2A, GGTA1, JUND, KDM5C, PIM1, PINK1, SHLD1, TMEM86B

Column: 13195_2023_1242_MOESM2_ESM.pdf-2882-Unnamed_1
Genes (10): ALDH5A1, ARHGAP18, BRD4, EHD3, EPB41, FLNA, INPP5K, ITGB5, KCNJ3, MYLK

Column: 13195_2023_1242_MOESM2_ESM.pdf-2883-Unnamed_1
Genes (7): GATA1, INPP5K, PRR5, PTPN18, RPRD1B, SLC2A1, TAL1

Column: 13195_2023_1242_MOESM2_ESM.pdf-2887-Unnamed_0
Genes (7): DAB2, FGF23, MICAL2, POM121, SNCA, SQSTM1, VLDLR

Column: 13195_2023_1242_MOESM2_ESM.pdf-2893-Unnamed_1
Genes (9): ANK1, CLU, FLNA, MAP2K2, SNCA, SPARC, VTI1B, WASHC2C, YWHAH

Column: 13195_2023_1242_MOESM2_ESM.pdf-2895-Unnamed_1
Genes (9): ADA, DAB2, FGF23, GATA1, GREM1, KRT1, ST3GAL1, TERF2, UBA52

Column: 13195_2023_1242_MOESM2_ESM.pdf-2903-Unnamed_1
Genes (6): ADA, ADIPOR1, ARHGEF12, LIMS1, NPRL3, RAB11B

Column: 13195_2023_1242_MOESM2_ESM.pdf-2906-Unnamed_0
Genes (7): ADA, ALDH5A1, BTN3A2, CDKN1A, ITGB3, LGALS3, TOLLIP

Column: 13195_2023_1242_MOESM2_ESM.pdf-2908-Unnamed_0
Genes (8): ALAD, CLU, FGF23, GATAD2A, PTPN18, SLC6A8, VLDLR, WNK1

Column: 13195_2023_1242_MOESM2_ESM.pdf-2910-Unnamed_0
Genes (7): ADA, ANK1, ANO6, NUCB1, PBX1, SNCA, TUBB4B

Column: 13195_2023_1242_MOESM2_ESM.pdf-2912-Unnamed_0
Genes (8): ADA, FKBP8, GATA1, KCNJ3, NDUFV3, RNASEH2A, SNCA, TRPC3

Column: 13195_2023_1242_MOESM2_ESM.pdf-2914-Unnamed_1
Genes (6): FKBP8, GREM1, PF4, RCSD1, RNASEH2A, STK11

Column: 13195_2023_1242_MOESM2_ESM.pdf-2917-Unnamed_0
Genes (8): ADIPOR1, BSG, CDC27, EPOR, INPP5K, KCNJ3, PBX1, SESN3

Column: 13195_2023_1242_MOESM2_ESM.pdf-2918-Unnamed_0
Genes (11): ADIPOR1, GPX1, INPP5K, PSMD1, SHLD1, SLC7A5, SNCA, SPARC, TSPAN5, UBA52, VARS1

Column: 13195_2023_1242_MOESM2_ESM.pdf-2919-Unnamed_1
Genes (6): CDC27, ERAL1, ITGB3, PBX1, SNCA, STK11

Column: 13195_2023_1242_MOESM2_ESM.pdf-3135-Unnamed_1
Genes (10): ANXA1, CACYBP, DERL2, EMC2, ING4, KPNA2, MAGOH, PCGF3, PRKACB, RASA3

Column: 13195_2023_1242_MOESM2_ESM.pdf-3138-OC1S5_BLOC1S2_HNRNPAB_OPA1_HSBP1
Genes (10): ATP6V1G1, BET1, EIF4E, ENTPD4, HSPA8, MCM7, NXF1, SELENOS, SKA2, WDR5B

Column: 13195_2023_1242_MOESM2_ESM.pdf-3174-Unnamed_0
Genes (9): APEX1, ATP2C1, ECHDC1, ERCC1, PRKACB, PTGER2, PTPMT1, SOCS2, TNFRSF14

Column: 13195_2023_1242_MOESM2_ESM.pdf-3175-Unnamed_1
Genes (5): DPP4, FLVCR1, GCLC, MTRR, SC5D

Column: 13195_2023_1242_MOESM2_ESM.pdf-3176-Unnamed_0
Genes (12): ADH5, CD1C, CD320, CDADC1, CMAS, GSS, PIK3R1, PLEKHA3, RPS3, S100A8, TWNK, VAMP8

Column: 13195_2023_1242_MOESM2_ESM.pdf-3181-Unnamed_0
Genes (7): CDADC1, CDK4, KCNN4, P4HTM, PIK3R1, PTGES3, RTCB

Column: 13195_2023_1242_MOESM2_ESM.pdf-3184-Unnamed_0
Genes (10): CARD16, CKS1B, ITGAV, ITPR3, NEO1, PKIA, PSMD14, SIRT1, SLC9A9, TRUB1

Column: 13195_2023_1242_MOESM2_ESM.pdf-3185-Unnamed_1
Genes (7): BTK, LYPLAL1, MTMR2, PKD2, PTPMT1, SMAD4, TMEM41B

Column: 13195_2023_1242_MOESM2_ESM.pdf-3187-Unnamed_0
Genes (10): ARL3, CLC, FNTA, GMFB, HS3ST3B1, PKD2, S100A8, SLC9A9, SMAD4, TAF9

Column: 13195_2023_1242_MOESM2_ESM.pdf-3189-Unnamed_1
Genes (11): BTK, CERK, ERAP1, MANEA, PTPRO, RAB39B, RAD51C, SGPP1, SLC25A14, SLC38A2, SLC9A9

Column: 13195_2023_1242_MOESM2_ESM.pdf-3190-Unnamed_1
Genes (9): ANXA1, ATP8B2, KLRF1, NIPA2, OPN3, PTPRO, SGSH, SLC25A29, VAMP8

Column: 13195_2023_1242_MOESM2_ESM.pdf-3194-Unnamed_0
Genes (8): CAMK4, CD33, CETN3, DPM1, KYAT3, PARP12, SLC25A32, SLC38A2

Column: 13195_2023_1242_MOESM2_ESM.pdf-3309-Unnamed_1
Genes (9): ERCC1, IER3IP1, MKKS, NT5C, P4HTM, POGLUT1, PTPRO, UQCRQ, VDAC3

Column: 13195_2023_1242_MOESM2_ESM.pdf-3310-Unnamed_0
Genes (10): BLOC1S5, COX11, HDAC8, IL23A, MTHFD2, NAXD, RABGEF1, SCP2, SOAT1, SRSF2

Column: 13195_2023_1242_MOESM2_ESM.pdf-3312-Unnamed_0
Genes (6): ATG5, BLOC1S2, BLOC1S5, RACK1, SMAD4, TMEM123

Column: 13195_2023_1242_MOESM2_ESM.pdf-3314-Unnamed_1
Genes (6): ATP2C1, CAPN2, PKD2, RAN, RNF113A, SETD4

Column: 13195_2023_1242_MOESM2_ESM.pdf-3315-Unnamed_0
Genes (7): AFDN, CAPN10, CAPN2, MTMR2, NIPSNAP2, NOL11, ZCCHC3

Column: 13195_2023_1242_MOESM2_ESM.pdf-3316-Unnamed_1
Genes (9): MAPK8IP3, NUDT21, PPP2CB, PRNP, RACK1, RIOK2, SLC25A29, TAF5L, XBP1

Column: 13195_2023_1242_MOESM2_ESM.pdf-3325-Unnamed_0
Genes (9): CD33, CMAS, CMPK1, DLD, DTYMK, GNPAT, HNMT, MTRF1, PPP2R3C

Column: 13195_2023_1242_MOESM2_ESM.pdf-3326-Unnamed_0
Genes (11): ACAT1, ANXA1, DPP4, EXT2, FLVCR1, MTMR2, NASP, RAP1B, SLC25A29, SMAD4, UQCRQ

Column: 13195_2023_1242_MOESM2_ESM.pdf-3328-Unnamed_0
Genes (7): ANXA1, ATG5, BNIP3, CDK4, LIN7C, SOD1, TWF1

Column: 13195_2023_1242_MOESM2_ESM.pdf-3329-Unnamed_0
Genes (13): AIDA, BLVRA, ENTPD4, GNPAT, GPD1L, HSPA8, IL23A, KATNA1, NAGLU, PARK7, POLR2M, PPOX, SIRT1

Column: 13195_2023_1242_MOESM2_ESM.pdf-3330-Unnamed_0
Genes (10): AKR1B1, GNPAT, KPNA2, MCTS1, NPHP3, NUBP1, OPN3, PKD2, RPL22, SRI

Column: 13195_2023_1242_MOESM2_ESM.pdf-3331-Unnamed_1
Genes (10): COX11, DDRGK1, P2RX4, PCID2, PDCD2, PPIA, PRNP, PTPN2, PTPRO, SKP1

Column: 13195_2023_1242_MOESM2_ESM.pdf-3341-Unnamed_0
Genes (9): BLVRA, CDADC1, DPAGT1, GCLC, NDFIP1, RABGEF1, SELENOS, SMAD4, SRP54

Column: 13195_2023_1242_MOESM2_ESM.pdf-3342-Unnamed_1
Genes (6): CDADC1, IL23A, PTPN2, SELENOM, SRI, TENT2

Column: 13195_2023_1242_MOESM2_ESM.pdf-3344-Unnamed_1
Genes (9): BLVRA, NSMCE2, PARK7, PTPN22, SCP2, SETD4, SOD1, UBE2E1, VAMP7

Column: 13195_2023_1242_MOESM2_ESM.pdf-3345-Unnamed_0
Genes (9): ARF6, ATG5, BLOC1S5, CDADC1, KCNN4, MLH1, NCBP2, SLC25A29, SMARCD1

Column: 13195_2023_1242_MOESM2_ESM.pdf-3346-Unnamed_0
Genes (7): FEM1B, HDAC1, METTL3, NPHP3, PARK7, SERP1, SIRT1

Column: 13195_2023_1242_MOESM2_ESM.pdf-3347-Unnamed_0
Genes (9): CD24, CDKN1B, FMC1, GCLC, HDAC1, PARP12, PTPN2, SIRT1, STMN1

Column: 13195_2023_1242_MOESM2_ESM.pdf-3350-Unnamed_1
Genes (7): DDT, DDX5, FDX1, GCLC, GNPAT, PRNP, TMED10

Column: 13195_2023_1242_MOESM2_ESM.pdf-3357-Unnamed_0
Genes (12): C12orf57, CEP41, DCTPP1, ERCC1, ITGAV, METTL3, MLH3, PARK7, PEX2, PKD2, SLC25A29, UQCRQ

Column: 13195_2023_1242_MOESM2_ESM.pdf-3358-Unnamed_0
Genes (9): ANKRD13C, ATRAID, DENND1B, IRF4, LIMD1, PARK7, PTPN2, SMAD4, WDR19

Column: 13195_2023_1242_MOESM2_ESM.pdf-3359-Unnamed_1
Genes (10): AKR1B1, DDIT4, GPR18, IL23A, MTRR, PRPS1, PTGES3, SLC25A46, SMAD4, TNFRSF14

Column: 13195_2023_1242_MOESM2_ESM.pdf-3360-Unnamed_1
Genes (9): AKR1B1, BBIP1, HDAC1, NPHP3, NUCKS1, PARK7, PCNA, S100A8, STX16

Column: 13195_2023_1242_MOESM2_ESM.pdf-3371-Unnamed_0
Genes (11): ATP2A2, CARD16, KCTD7, NT5C, P2RX4, PRKRA, PTGES3, SERP1, SLC25A46, SLC38A2, STMN1

Column: 13195_2023_1242_MOESM2_ESM.pdf-3372-Unnamed_1
Genes (6): LTF, PARK7, PTPN2, RABGEF1, SCP2, SELENOS

Column: 13195_2023_1242_MOESM2_ESM.pdf-3373-Unnamed_0
Genes (6): BLOC1S5, CDADC1, GPR18, OPN3, PCCB, PCNA

Column: 13195_2023_1242_MOESM2_ESM.pdf-3374-Unnamed_0
Genes (7): CD24, CD244, IER3IP1, IFT25, OPN3, RNF139, XBP1

Column: 13195_2023_1242_MOESM2_ESM.pdf-3376-Unnamed_1
Genes (9): AGMAT, BLOC1S5, BTK, EIF4E, HSP90AA1, OPN3, SKIL, SMAD4, SRI

Column: 13195_2023_1242_MOESM2_ESM.pdf-3383-Unnamed_1
Genes (7): CLC, CMPK1, DDX1, PTPRO, RPE, SMAD4, UBQLN2

Column: 13195_2023_1242_MOESM2_ESM.pdf-3384-Unnamed_0
Genes (11): EXT2, HAX1, KLF9, MLH1, OPN3, P4HTM, PDCD6, SMYD2, SRI, XBP1, ZNF91

Column: 13195_2023_1242_MOESM2_ESM.pdf-3385-Unnamed_1
Genes (7): IL23A, NCBP2, PHB2, PRKACB, RHOU, SIRT1, SLC38A2

Column: 13195_2023_1242_MOESM2_ESM.pdf-3386-Unnamed_1
Genes (11): ANXA1, CEP85, CERK, GOPC, KAT2A, LTF, MKKS, NAGLU, PPP1R3E, PRNP, TENT4A

Column: 13195_2023_1242_MOESM2_ESM.pdf-3387-Unnamed_0
Genes (8): AKR1B1, ANXA1, ERCC1, INPP5F, PRNP, PTGER2, SELENOK, SLC30A1

Column: 13195_2023_1242_MOESM2_ESM.pdf-3395-Unnamed_0
Genes (11): ATP2C1, C12orf57, CD244, DPP4, MLH1, NDFIP1, PCGF3, SMAD4, SOD1, STK26, TOP2A

Column: 13195_2023_1242_MOESM2_ESM.pdf-3396-Unnamed_0
Genes (11): ATG5, CDADC1, FLVCR1, GLS, GMFB, NPHP3, PTPN22, RPS6KA2, SIRT1, SNAPC5, SOD1

Column: 13195_2023_1242_MOESM2_ESM.pdf-3397-Unnamed_0
Genes (7): CAMTA1, CAPN2, NPHP3, PARK7, PKD2, S1PR1, SERPINB9

Column: 13195_2023_1242_MOESM2_ESM.pdf-3406-Unnamed_1
Genes (10): AP1AR, ARL1, BMI1, DPP4, IL23A, KCNN4, P2RX4, RAP1B, SEMA4C, SIRT1

Column: 13195_2023_1242_MOESM2_ESM.pdf-3407-Unnamed_1
Genes (11): ANXA1, ATP2A2, ERCC1, FBXW11, GCLC, IFT20, POFUT2, POGLUT1, SELENOM, SELENOS, SIRT1

Column: 13195_2023_1242_MOESM2_ESM.pdf-3408-Unnamed_0
Genes (11): ANXA1, ATP5F1A, ITGB1BP1, NIPA2, P2RX4, PARK7, PHB2, PPP1CC, PSMC6, SNX2, UBQLN2

Column: 13195_2023_1242_MOESM2_ESM.pdf-3413-Unnamed_0
Genes (11): ACAT1, BTK, CYREN, GCLC, HPRT1, LIMD1, NIPA2, PPP3CB, RPE, SLAMF1, SLC25A46

Column: 13195_2023_1242_MOESM2_ESM.pdf-3414-Unnamed_1
Genes (5): LTF, RIPK3, SF3B1, SMAD4, SOD1

Column: 13195_2023_1242_MOESM2_ESM.pdf-3421-Unnamed_1
Genes (10): AKAP7, DDIT4, EAPP, LIN7C, MTMR2, NOP53, P2RX4, SLAMF1, SNAP47, SOD1

Column: 13195_2023_1242_MOESM2_ESM.pdf-3422-Unnamed_0
Genes (9): ARF6, GCLC, RDH13, RPL13A, SERPINB9, SIRT1, SLC25A32, SMAD4, TOP2A

Column: 13195_2023_1242_MOESM2_ESM.pdf-3423-Unnamed_1
Genes (8): AFG3L2, ATP5F1A, CYCS, JMJD6, NLRC5, NUP155, OGT, SMAD4

Column: 13195_2023_1242_MOESM2_ESM.pdf-3424-Unnamed_0
Genes (5): BLOC1S2, HAX1, INPP5F, NPRL2, PTPN22

Column: 13195_2023_1242_MOESM2_ESM.pdf-3427-Unnamed_1
Genes (8): AGMAT, AKR1B1, CLC, HLA-DOB, KPNA2, PPP2CB, SERPINB9, VPS54

Column: 13195_2023_1242_MOESM2_ESM.pdf-3428-Unnamed_1
Genes (10): ERCC1, FMC1, GNPAT, GPR18, HDAC1, IFITM1, IRF4, ITM2A, SURF4, TOP2A

Column: 13195_2023_1242_MOESM2_ESM.pdf-3429-Unnamed_1
Genes (9): COPS5, GCLC, GLRX, HDAC1, NUDT21, OCIAD2, PTGER2, RPL23, SUMO1

Column: 13195_2023_1242_MOESM2_ESM.pdf-3433-Unnamed_1
Genes (8): ADH5, BTK, MGST3, PGP, SEPHS1, SGPP1, SOAT1, UBQLN2

Column: 13195_2023_1242_MOESM2_ESM.pdf-3434-Unnamed_1
Genes (7): AKR1B1, ANXA1, CACNA2D4, PRNP, SELENOS, SOD1, SURF4

Column: 13195_2023_1242_MOESM2_ESM.pdf-3435-Unnamed_1
Genes (10): ARF6, ATP5F1A, CAPN2, COPS5, DDIT4, KAT2A, KPNA2, PKD2, SELENOK, SUMO1

Column: 13195_2023_1242_MOESM2_ESM.pdf-3440-Unnamed_0
Genes (10): CDKN1B, CNPY2, GNPAT, PARK7, SELENOS, SIRT1, SLC25A46, STRAP, UBQLN2, UQCRQ

Column: 13195_2023_1242_MOESM2_ESM.pdf-3441-Unnamed_0
Genes (8): C1GALT1C1, CD33, IFT20, PARK7, PRNP, SELENOM, SIRT1, SOD1

Column: 13195_2023_1242_MOESM2_ESM.pdf-3447-Unnamed_1
Genes (12): ANXA1, ENPP4, HENMT1, IL23A, LTF, NOL11, PPP3CB, PTGER2, SGPP1, SIRT1, SOD1, UQCRQ

Column: 13195_2023_1242_MOESM2_ESM.pdf-3449-Unnamed_0
Genes (8): COPS5, ENPP4, HNMT, LTF, MAP3K7, SS18, XBP1, ZCCHC3

Column: 13195_2023_1242_MOESM2_ESM.pdf-3453-Unnamed_0
Genes (7): ASB1, PRPF39, RPS6KA2, SMAD4, SOAT1, SUN1, TMEM41B

Column: 13195_2023_1242_MOESM2_ESM.pdf-3454-Unnamed_1
Genes (10): ARF6, ATP2A2, BLOC1S2, DDIT4, ENPP4, HDAC1, IL23A, PKD2, PTPN2, STK26

Column: 13195_2023_1242_MOESM2_ESM.pdf-3455-Unnamed_1
Genes (9): CAPN2, CD40, GOPC, IFT20, IL23A, P2RX4, PSMC6, TENT4A, UFD1

Column: 13195_2023_1242_MOESM2_ESM.pdf-3459-Unnamed_0
Genes (7): ITGB1BP1, NAXE, PTPRO, RDH13, SLC25A46, SMAD4, TAFAZZIN

Column: 13195_2023_1242_MOESM2_ESM.pdf-3460-Unnamed_1
Genes (8): ANXA1, HDAC1, ID3, IL23A, NAGLU, S1PR1, SIRT1, TECR

Column: 13195_2023_1242_MOESM2_ESM.pdf-3466-Unnamed_1
Genes (11): C12orf57, FEM1B, FMC1, ITGB1BP1, LRIG1, LTF, PPIA, RAP2B, S1PR1, SMAD4, USP13

Column: 13195_2023_1242_MOESM2_ESM.pdf-3471-Unnamed_0
Genes (9): AKR1B1, ATP2A2, CISH, GNPAT, ITM2A, SIRT1, SMAD4, TOP2A, ZNF91

Column: 13195_2023_1242_MOESM2_ESM.pdf-3472-Unnamed_0
Genes (10): ATF7IP2, CD244, CEP20, GCNT4, IL23A, KYAT3, MTRR, NLK, SEMA4C, SOAT1

Column: 13195_2023_1242_MOESM2_ESM.pdf-3476-MLH1_REC8_RAD51C_MLH3_TOP2A_SUN1_MEI1
Genes (10): BBS2, HNMT, MAP3K7, MGAT2, MTMR2, PIK3R1, PRNP, SLC25A14, SLC29A1, SMAD4

Column: 13195_2023_1242_MOESM2_ESM.pdf-3481-Unnamed_0
Genes (9): CAPN2, IL23A, INPP5F, ITGAV, RHEB, SF3B1, STMN1, TIAL1, TOMM70

Column: 13195_2023_1242_MOESM2_ESM.pdf-3486-Unnamed_1
Genes (11): ATF7IP2, C12orf57, CAPN2, GCLC, GORAB, HNMT, ITM2A, MKKS, PHB2, PPP1CC, TNIP2

Column: 13195_2023_1242_MOESM2_ESM.pdf-3490-Unnamed_0
Genes (7): ABCD3, CEP41, CLC, DDHD2, PARK7, PPP2R3C, SRI

Column: 13195_2023_1242_MOESM2_ESM.pdf-3491-Unnamed_0
Genes (11): ANXA1, DLD, ERAP1, P2RX4, PARK7, PTGER2, S1PR1, SH3YL1, SIRT1, SMAD4, XBP1

Column: 13195_2023_1242_MOESM2_ESM.pdf-3494-Unnamed_0
Genes (12): AASDHPPT, DPP4, EXT2, ITGAV, JMJD6, MEX3C, PKD2, RHEB, RPS6KA2, SRI, TIMELESS, ZNF91

Column: 13195_2023_1242_MOESM2_ESM.pdf-3498-Unnamed_1
Genes (8): KAT2A, LTF, MKKS, PTPRO, SEMA4C, SMAD4, SUN1, VAV2

Column: 13195_2023_1242_MOESM2_ESM.pdf-3506-Unnamed_1
Genes (8): ARF6, FLVCR1, GORAB, INPP5F, NUP155, RIPK3, SOD1, TNIP2

Column: 13195_2023_1242_MOESM2_ESM.pdf-3510-Unnamed_0
Genes (10): ANXA1, FBXW11, GPD1L, GZMA, ITGB1BP1, LTF, P2RX4, SMAD4, SRI, VAMP7

Column: 13195_2023_1242_MOESM2_ESM.pdf-3516-Unnamed_1
Genes (9): DDIT4, GNPAT, P2RY11, PIK3R1, PTPN2, SEMA4C, TOMM70, VAV2, WDR19

Column: 13195_2023_1242_MOESM2_ESM.pdf-3522-Unnamed_0
Genes (9): ANXA1, ATP2A2, BBIP1, HDAC1, MTMR2, NUDT5, PTGER2, PTPN2, SIRT1

Column: 13195_2023_1242_MOESM2_ESM.pdf-3524-Unnamed_1
Genes (7): ARF6, ATP2A2, ERCC1, H2AZ1, PHB2, PKD2, STMN1

Column: 13195_2023_1242_MOESM2_ESM.pdf-3531-Unnamed_0
Genes (8): ATP2C1, C12orf57, PCNA, S100A8, SMAD4, SOD1, TAF5L, UBIAD1

Column: 13195_2023_1242_MOESM2_ESM.pdf-3540-Unnamed_1
Genes (8): ADH5, CD24, ITGB1BP1, MKKS, MTMR2, RPS6KA2, SRP54, TAB1

Column: 13195_2023_1242_MOESM2_ESM.pdf-3543-Unnamed_0
Genes (8): B2M, CAMTA1, IFT20, OPN3, P2RX4, S1PR1, SIRT1, SMAD4

Column: 13195_2023_1242_MOESM2_ESM.pdf-3548-Unnamed_0
Genes (7): INPP5F, METTL23, MKKS, PRNP, SERP1, SS18, TNIP2

Column: 13195_2023_Article_1242.pdf-3-APOE4_non_carriers
Genes (12): ALAS2, BCL2L1, DMTN, FAU, NRGN, PDGFA, PSMF1, RNF208, RPS9, SHISA7, WASF3, ZNF208
